Source: Rummagene, which extracts columns of genes from supplementary tables. Genes are given as human symbols even where the study used another organism, and not in the table's order.

Genes (6): C2, C3, C4A, C5, C6, C7
Column: 41586_2022_5094_MOESM3_ESM.xlsx-E13_Mouse_embryo-Cluster
Caption: We next sought to identify cell types de novo from the E**1**  A list of marker genes

Genes (5): C2, C4A, C5, C6, C7
Column: 41586_2022_5094_MOESM3_ESM.xlsx-P21_mouse_brain-Cluster
Caption: We next sought to identify cell types de novo from the E**1**  A list of marker genes

Genes (57): ADPRHL1, BCL7A, BHLHE40, BORCS8-MEF2B, BRI3BP, CBFA2T3, CFAP251, COMP, CTTN, DTX1, EBF1, ELL3, FCHSD2, GARIN3, GCSAM, GSTP1, HYPK, IRAG2, KATNAL1, KCNJ11, KLHL6, LHFPL2, LPP, LRRK1, MAST2, MEF2B, MME, MSH6, MTSS1, NLRP11, NUDCD3, OSBPL10, PDGFD, PLCG2, PRDM15, RABGAP1L, RASAL1, RASGRP3, RFTN1, RNF8, RNFT2, SAMD12, SERF2, SERPINA9, SHANK2, SPRED2, SYBU, TCL1B, TM9SF2, TMEM131L, TNKS, TOX, TRIL, TTLL11, VXN, ZNF608, ZNF732
Column: 41586_2022_5094_MOESM3_ESM.xlsx-Tonsil-Gene
Caption: We next sought to identify cell types de novo from the E**1**  A list of marker genes

Paper: PMC9452302
